Source: Rummagene, which extracts columns of genes from supplementary tables. Genes are given as human symbols even where the study used another organism, and not in the table's order.

Genes (22): SOX17, ZFP42, MSX1, PRDM1, TFCP2L1, NANOG, PRDM14, RUNX2, EOMES, DPPA3, TBXT, PAX6, DAZL, GATA6, DDX4, KLF4, SOX2, TFAP2C, NANOS3, MIXL1, GAPDH, POU5F1
Column: 13287_2020_Article_1620.nxml--Gene
Caption: independent differentiation experiments. Values normalized to GAPDH are shown. Primers are listed in Table **1**  Primers used in this studyOCT4SOX2KLF4NANOGMSX1RUNX2GATA6BLIMP1TFAP2CNANOS3PRDM14SOX17DAZLDPPA3DDX4ZFP42TFCP2L1MIXL1TEOMESPAX6GAPDH

Paper: PMC7055065
